Source: Rummagene, which extracts columns of genes from supplementary tables. Genes are given as human symbols even where the study used another organism, and not in the table's order.

Genes (675): GZMB, DUSP26, LGALS2, ADAMTS8, LEFTY2, SIDT1, ACKR1, LIPA, MRO, SIRPG, CD28, CEBPA, EPSTI1, DAPP1, CDCA8, RAB11FIP4, ATP6V0D2, LTB, DES, CXCR6, NALCN, TACC3, GALNT6, RNASE6, KLRG1, CNTN3, OAS3, HTRA4, TIMD4, CRYBG1, PLN, TRIM14, LPL, ARHGAP25, CD14, LST1, MARCO, LAIR1, LAMP3, ADGRD1, TLR7, ADTRP, PKD2L1, TAFA5, CD300A, P2RX7, C2, TREM2, ASPM, GZMH, PTPRC, HCLS1, PTPRJ, RASGRP1, OTULINL, PTAFR, CFP, ZNF831, CTSB, RBM47, EMILIN2, RAC2, KRT23, MATK, PF4, AOX1, IFI44, CYTIP, CD72, CD68, CD180, COXFA4L3, PPP1R9A, CD48, WDFY4, PMFBP1, HLA-DRB1, TBX21, SYK, TSPAN33, MAN2B1, CPNE5, CD53, KCNQ1, HSH2D, SCIN, DLX5, PDGFD, HMOX1, BEX5, NFE2, KNL1, TNNI2, MYEF2, FAM20A, DOCK2, ZNF366, IRF7, BUB1, CCL5, ACAP1, CD5, CCDC88B, CST7, PRKCQ, TM4SF18, EGFL6, C1QB, HLA-DPB1, CENPF, PPP1R1A, MYOZ1, DEF6, ITGAX, SLC4A8, TFPI2, DOCK8, IRAG2, OLFML2A, TNFRSF25, PNKD, SLC7A7, FCN1, TFCP2L1, KCNA3, ADORA3, TC2N, ITLN1, ADAP2, ITK, CLEC10A, SLC15A3, TNF, CD209, IFNLR1, CD247, COL1A1, CD163L1, CRTAM, TMEM100, MYOC, KLHL6, ZNF683, SNX10, C1QA, PRR5L, MMP12, NUAK2, GIMAP2, CCL8, FPR3, FCRL3, FBP1, TMEM119, ACADL, SDS, S1PR4, NME8, SLC16A10, ARHGAP4, CHI3L1, IRF4, NRXN3, SLAMF8, BMF, PTGER3, FAM110A, CHRDL1, CORO1A, PSD4, PLCB2, SIGLEC9, CA2, APOD, CST6, KIT, DPP4, LILRA4, PAK3, DNASE1L3, MYL2, ABCA8, CD300C, MT1X, AIF1, FZD3, PTPN7, MMP7, APOC2, MAP4K1, SASH3, LILRA2, CTSD, SNCA, CXCL10, APOBEC3B, PTCHD1, RASL10A, ADA, SRL, CPVL, ADGRG2, ITGB2, JAML, MRAP2, ARHGAP9, VAV1, NXF3, CD80, CASQ2, RPS6KA1, COL5A3, TMEM35A, SELL, FAXC, CHIT1, LY86, APOE, SERPINA1, MT1A, PNOC, GPR171, HSD11B1, PNMA8A, PAQR4, SLCO2B1, CARD9, TMEM229B, ARRB2, TNN, CORO7, ABRA, FASLG, C16orf54, GAD1, CSF3R, LAX1, SEZ6L2, RINL, FGD3, GNLY, TPH1, ZNF671, VIT, PCDH12, CLDN23, VSIG4, CRISPLD2, DACH1, NCKAP1L, SKAP1, PROK2, PCDH20, MME, ERBB4, PLEK, IL2RG, RNF125, GALNT17, LRCH2, NCF2, CD33, SLC11A1, LILRB1, GMFG, DIO3, DDIT4L, SLC18B1, STAB1, TLCD4, HCK, PLA2G15, PLD5, COL10A1, ALOX5, MS4A7, LGR6, PPBP, TCEAL2, PAQR5, POU2AF1, VNN2, CCL18, IL4I1, SPP1, MYO5C, LILRA3, TMEM154, PVRIG, PI16, MNDA, DOK3, NPR3, COCH, IGFBP1, TYROBP, THEMIS, GCOM1, CYBB, C1QC, IL7R, AOAH, EOMES, HOXB6, RNASE1, HHEX, TNFSF13B, ZEB1, RGS18, SLC22A3, ADCYAP1, CD163, PTPN6, IL21R, LILRB5, CLEC4A, VENTX, APOC1, ABCA7, KIAA1549L, CDH19, PDZRN3, ADAMTS14, XAF1, CILP, GADD45G, ASCL2, INPP5D, COTL1, E2F2, TMC8, ADAMDEC1, PLPP4, SPEF2, MS4A4A, HSPB3, EVI2B, PLA2G2A, PLA2G7, PIK3CG, RUNX3, ARRB1, PDGFB, IL10RA, FERMT3, GPR65, CD37, SHANK3, LSP1, TDO2, SNAP25, JCHAIN, CD96, GPR18, KCNJ2, IRF8, BST2, SOWAHD, HACD1, CTSC, ITGAL, CD2, FRK, STK38L, APBB1IP, RASAL3, TMEM86A, FPR2, LILRB2, DHRS9, HLA-DOA, ITGAM, TPPP3, HILPDA, PYCARD, CPA3, MKI67, C3, CD8B, MS4A14, HIVEP3, CYP4B1, TSPAN11, NR1H3, CEMIP, TOR4A, CYSLTR1, CR1, DCSTAMP, CDCA5, PLCB4, CD300LF, EFHD2, SHISAL1, MYO1F, TRAT1, TNFRSF21, RASGRP3, DSC2, SERPINA3, TMEM176A, NOX4, NLRC4, VAV3, PPP2R2B, ZMYND15, CELSR1, SLC2A4, CXCR3, SSTR1, LAPTM5, DLGAP5, ST8SIA4, LYN, AMPH, TSPAN18, SHC4, ACTA1, BCL2A1, BLNK, ARHGAP45, CYBA, GIMAP1, ADGRF5, HLA-DRB4, STAC, CD52, CXCL14, SLAIN1, LRRC25, CMTM2, RIPK4, SCGB3A2, PLEK2, CD36, DENND1C, FAM78A, NLRP12, MILR1, CYTH4, C3orf70, TASL, ADAM8, OSCAR, DOK2, STMN2, LAT2, CD3G, APLNR, NUSAP1, SPC25, ADM, CMTM7, KLRB1, CCR7, NFIL3, SMPD3, MMP13, RUNX2, CLDN11, RHBDL2, RASSF4, PTPRCAP, TMEM176B, MS4A6A, SLAMF7, RASSF2, STAC3, CXCL5, CAPN6, LUZP2, MCEMP1, NRROS, PLP1, SCARA5, CASP1, CNTN4, CD40LG, SEMA5B, KYNU, NEGR1, ARHGAP30, CCDC88C, LCK, TNFRSF17, FNDC1, PSTPIP1, CLC, HS3ST2, CXCL3, TMEM26, GPRC5A, DEPDC7, DISC1, GLT1D1, FHL5, PPARG, HLA-DRB3, VAMP8, AQP9, ITGAD, FGD2, NPL, PMAIP1, CCR1, AMPD3, PCP4, IL1B, TIAM1, BDNF, FYB1, GPR160, SIRPA, CYP4F11, TNFRSF11A, PTPN22, ALKAL2, CTSG, ANGPTL7, HDC, LAMP5, HAVCR2, REEP1, GZMA, HSPB8, PARP15, MAFB, CDCA7, C1QTNF6, SLC16A7, SLC29A3, TNFRSF10C, MMP9, CD6, GREM2, IL2RB, RBPMS2, VNN1, CCL13, CEP55, SOST, CRABP2, CXorf65, CSF1R, HBD, RHEX, FOLR2, TLR1, FMNL1, FGD6, BIN2, CXCR2, MS4A2, SLA, CDCA2, ITGB7, MMP1, CHODL, CCNB2, SELPLG, HRC, ACP5, SH2D3C, FRAT2, TBC1D2, SCAMP5, MFNG, MYBL1, MS4A1, CD83, TREM1, SCARB1, BCL11B, TRAF3IP3, HK3, HMMR, CIITA, OASL, OAS1, IFI30, LCP1, STRA6, FGR, BEX2, CXCL9, TBC1D10C, LRRC15, IGSF6, IBSP, HSPB7, SLC6A12, SIT1, CTSS, GAS2L3, CD84, CAPG, CSF3, OR51E2, PNPLA7, HLA-DMB, CXCL1, GPIHBP1, IL18RAP, GPRIN3, GDF10, CXCR1, SNAP91, MT1M, RAB37, HCST, S100A9, ARL4C, CD8A, TFEC, DCANP1, OCA2, LRRN4CL, JAKMIP2, EGR2, NLRC3, ADGRE2, SIGLEC8, BMP8A, MX2, KMO, UAP1L1, MYCN, ANPEP, PRR11, OAS2, CYP2S1, PLXNC1, GZMK, ACKR4, VIPR2, TMT1B, MGST1, NFAM1, HLA-DQB2, TM4SF19, GATA3, WNT11, OSBPL3, KCNE3, RRM2, DENND2D, MEI1, KCNJ5, LCP2, NUP210, GNG12, CCR5, DPEP2, GRN, GBP5, FAM124B, UCP2, P2RY13, DNASE2B, NKG7, SPI1, PARVG, SPINT1, TIPE2, SIGLEC1, PTGFR, PLTP, TSPAN8, SLC68A1, STK10, BTK, MXRA5, TRIM58, BCL6B, CPNE4
Column: DataSheet2.XLSX-2B_Only_DEGs_n_680-GENE
Caption: Click here for additional data file

Genes (59): CD8B, CD3G, NKG7, SKAP1, ZNF831, CCDC88C, GZMH, PVRIG, SIRPG, THEMIS, CASP1, GZMA, MAP4K1, CST7, HSD11B1, MS4A1, GPR18, GBP5, CD96, PTPRCAP, LCK, ADA, CD40LG, CD247, GATA3, JCHAIN, FASLG, CLEC10A, CXCR3, FCRL3, TNFRSF17, KLRB1, PNOC, RASGRP1, KLRG1, CD5, LAX1, POU2AF1, IL7R, GNLY, GIMAP1, IRF4, CCL5, SMPD3, RAB11FIP4, LAMP5, CYSLTR1, TBX21, CD8A, GPR171, ITK, NLRC3, EOMES, SIDT1, BCL11B, TRAT1, GZMK, PRKCQ, IL2RB
Column: DataSheet2.XLSX-2B_Only_DEGs_n_680-Pink_module_member
Caption: Click here for additional data file

Genes (406): OTULINL, UAP1L1, RASSF2, IGFBP1, ST8SIA4, DPP4, PLTP, LRRC15, DEPDC7, CXCL10, ARRB2, SLC7A7, TBC1D10C, TDO2, ACP5, CD163, NR1H3, ARHGAP45, TREM2, CD37, TIAM1, SOWAHD, APBB1IP, DAPP1, DSC2, NUP210, DHRS9, PLXNC1, CA2, MFNG, RASGRP3, CLEC4A, LAMP3, CD33, PMAIP1, ITGAX, NLRC4, RPS6KA1, BIN2, TLR1, HLA-DMB, TMEM229B, CTSC, FGD2, LCP2, LILRB2, MCEMP1, CD48, SLC18B1, PIK3CG, GIMAP2, HLA-DOA, HLA-DRB1, MMP1, IL21R, OSCAR, CYTH4, PYCARD, CD28, ITGB7, DOK2, TMEM86A, TIPE2, MMP7, CARD9, CEP55, SIGLEC8, C1QC, MARCO, CD300LF, SLAMF8, CAPG, APOBEC3B, ADAMTS14, GALNT6, SASH3, MGST1, P2RX7, IGSF6, HHEX, CD53, CDCA5, KIAA1549L, PMFBP1, DOK3, APOE, MS4A6A, RUNX2, PKD2L1, NXF3, CPVL, FAM78A, C1QA, ARHGAP30, SCIN, OAS2, OSBPL3, RBM47, DCSTAMP, CHIT1, MMP12, ADAMDEC1, DENND1C, DEF6, HMMR, LGALS2, LAIR1, HS3ST2, FGD6, KCNQ1, MS4A14, SHISAL1, CYTIP, KCNJ2, ARRB1, PDGFB, FOLR2, LILRB5, UCP2, AOAH, RUNX3, STAC3, BMF, ANPEP, ZNF671, FMNL1, MAN2B1, CR1, CYBB, TMEM176B, IL4I1, TOR4A, EGFL6, JAML, SLC16A10, ZNF683, DENND2D, C2, LPL, GPRIN3, NCF2, SPP1, DCANP1, MYO1F, SIRPA, TMEM176A, IRF8, COTL1, MATK, IFI44, ITGB2, SLC6A12, ITGAL, ADORA3, CCL13, ACAP1, CENPF, HMOX1, RRM2, PNPLA7, GPR160, CCL8, NLRP12, CYBA, FBP1, TNN, VSIG4, SLA, PTAFR, CHI3L1, APOC2, PRR5L, CEBPA, PLA2G7, CD163L1, CD36, ADAM8, SYK, CDCA7, LILRA2, ARL4C, RHBDL2, CTSD, CLDN23, RNASE1, FYB1, MX2, ABCA7, BST2, IRAG2, KCNJ5, TACC3, CXCL5, HLA-DPB1, E2F2, ADAP2, PARVG, CD300A, HIVEP3, NUSAP1, ASCL2, GMFG, PLCB2, TNF, ARHGAP25, TRAF3IP3, TNFSF13B, OAS1, STRA6, PTPRJ, TNFRSF11A, CDCA8, CD52, PLEK, JAKMIP2, TMEM119, SCAMP5, RINL, CD180, CD84, LCP1, PLA2G15, CD209, ARHGAP9, SELPLG, ALOX5, RNASE6, COXFA4L3, CTSS, ASPM, BCL2A1, HAVCR2, TMC8, PLEK2, FERMT3, RASSF4, BMP8A, CD2, LY86, APOC1, PTPN22, IFI30, IFNLR1, PPARG, KYNU, EPSTI1, CCR5, HCLS1, FPR3, SDS, KCNE3, RASL10A, C16orf54, CORO1A, CD300C, MS4A4A, TMT1B, VAV3, MEI1, TASL, MRO, HTRA4, CRYBG1, TFCP2L1, PNKD, BLNK, EVI2B, LILRB1, COL10A1, CXCR6, AIF1, IL2RG, DOCK8, NME8, BTK, PARP15, BUB1, LILRA4, KCNA3, SIT1, PTPN6, OAS3, ARHGAP4, EMILIN2, ATP6V0D2, MXRA5, PSTPIP1, C1QB, PTPN7, LAT2, VAV1, PSD4, CIITA, TIMD4, ITGAD, CXorf65, HCK, WDFY4, CYP2S1, EFHD2, IL10RA, SLC29A3, SNCA, TNFRSF21, SLC11A1, STAB1, TNNI2, CEMIP, TLR7, GPR65, DISC1, PLPP4, TBC1D2, TYROBP, VENTX, XAF1, SNX10, MMP9, ADGRE2, CD83, GAS2L3, NRROS, MMP13, SCARB1, AMPD3, TSPAN33, INPP5D, FAM20A, DOCK2, SIGLEC9, ITGAM, CD14, HK3, NFAM1, SPC25, CD72, RASAL3, FGD3, MS4A7, SIGLEC1, CRTAM, GRN, SERPINA1, CD80, DLGAP5, AQP9, CTSB, IRF7, VNN1, KLHL6, PAQR4, RAC2, IBSP, MAFB, PAQR5, TM4SF19, RNF125, PTPRC, SLC68A1, ADTRP, LRRC25, CORO7, HCST, TREM1, SLCO2B1, SLC15A3, VAMP8, CSF1R, CMTM7, SLC4A8, CCDC88B, SPINT1, NPL, LSP1, LIPA, DPEP2, FGR, HLA-DQB2, NCKAP1L, STK10, HOXB6, CCL18, LAPTM5, OASL, CCR1, KMO, SLAMF7, CELSR1, FAM110A, PRR11, CDCA2, CD68, DNASE2B, ZMYND15, CXCL9, MILR1, MKI67, TMEM26, LST1, CCNB2, SPI1, TRIM14, LYN, KNL1, TFEC, CD6
Column: DataSheet2.XLSX-2B_Only_DEGs_n_680-Turquoise_module_member
Caption: Click here for additional data file

Genes (2362): GARIN1A, IL1RN, GMFG, LGALS3, SLC16A6, TIAM1, GK, CPPED1, NFKBIE, MEI1, DDX31, CNIH3, TUBB3, PDSS1, USP12, MCCC2, C5orf58, SKP2, ATP6V0D2, SERPINB8, PIGW, LFNG, CEP85, TMEM217, NLN, CENPE, HMBS, IL27RA, MTSS1, ASPHD1, PSTPIP1, TNFSF15, CYBB, GJB2, SPDL1, SMPDL3A, DDIAS, CCDC34, TNFAIP2, EFHD2, CD244, P2RY1, CYP27A1, DMP1, PABIR2, PAQR5, FAM111B, PPIF, SDHAF4, RBBP8, PDGFB, CDH15, GLUL, TMEM132A, CD163L1, RETREG1, SLC29A3, RAB3IL1, CTSK, MAML2, SLCO4A1, ELF1, EVX1, RFLNA, GPX1, GIMAP4, DCBLD1, CENPO, DBF4B, NRIP1, PHLDA1, CASP8, TRAPPC6A, RGS1, ACER3, MYO7A, SLC49A3, PRH2, CLEC2B, TNFSF9, KDM7A, AP3S2, HELLS, RIC1, ARPC1B, FAM151B, RAP2B, TBC1D10C, ADAP1, DENND4B, BLOC1S2, ZNRF2, SH3BP2, IL33R, TCIRG1, SAMD9, BRI3BP, DHRS3, TRPM4, CKS2, HINT3, CEBPE, RGS10, SUSD1, PLA2G7, TOM1, SLC17A9, PKIB, MOXD1, SLC1A3, ITGAL, TMC4, MOSPD1, DCANP1, C1QA, ZNF668, KCNN4, OPRL1, SPTLC3, SMPD2, DR1, PTGS1, CAMK2N2, RMDN1, UBE2W, GABRB2, RAD51, SEC14L2, UBE2C, ZNF200, ERP27, FDX1, ALG5, TAP2, SIRPB2, SAMD10, SLC22A4, CALHM6, GREM1, PRAME, MS4A6A, MUL1, NAIP, LRMDA, GPR34, PRR5L, TFPT, RNASE1, CXCL16, VSNL1, AGMAT, CALCR, PTRH2, TGFA, TRERF1, CDCA3, RIN3, CALB2, TENM2, GMIP, TADA2A, MAP3K14, JHY, CD274, MC1R, DENND1C, FCGR2A, ADCK1, ABCG2, TPP1, ANKRD29, UAP1L1, GRB2, C1D, ZDHHC12, PPP1R14C, GPRIN3, SASH3, PAFAH1B2, CNPY3, NUDT14, FECH, BAK1, RASL10A, HPDL, LST1, CTSZ, TCEANC2, FXYD3, EVI2B, WIPF1, ZFAND4, CXCL10, SYTL1, SLC12A7, RMDN3, ADAM10, GRAMD4, GAS2L3, FBXO6, OSBPL11, TAP1, HJURP, DPEP2, CPNE7, NUDCD1, BMP8B, KPNA3, SNAI3, PIK3R2, ZNF267, GDAP1, SNRNP40, CLDN1, PHTF1, HACD4, IL6R, SLC16A3, CKAP2, ARPIN, TWF2, SLC39A11, KICS2, MCOLN1, PIGG, MPDU1, HMOX1, RASSF2, INPP4A, SOD2, IGSF21, NDC1, ADAM15, ATM, MMP11, C3AR1, PTBP3, LY75, ABCA7, BLM, HCLS1, GFPT2, CD86, IDO1, B3GNT7, ZSWIM4, ABAT, DLEC1, PIM1, HOMER3, SLC22A15, ABHD15, MSANTD3, LYL1, SLA, PTPRN2, ZNF547, NACC1, EXOC5, STRA6, FAR2, LRIF1, MFAP3, IGSF6, GALK1, PTCRA, B3GNT2, FAM78A, PHACTR1, RIGI, EMILIN2, PLOD3, MGST2, TPP2, POFUT1, CHAD, GALNT3, BLOC1S6, TCHH, HES2, TOR2A, KCNJ5, SIRPA, MAN2B1, POPDC3, DNAJC12, CHST11, S100A11, LRP8, CCT4, MMS22L, MYDGF, SAMD3, HS3ST1, ZSCAN5A, LAMB3, ADAM9, TESK2, CHCHD10, ANO7, LAMA1, DUSP14, SLC45A3, SLC7A11, KCNA3, ARL15, WDR81, ATP8B3, ACP5, NAA40, ROR2, IRF8, NIPAL3, CEP43, ARHGAP22, ENC1, CD109, RSAD2, TTYH2, CENPX, SLC31A1, FDXR, LIPC, DAGLA, HAMP, SIGLEC7, CKAP2L, BORA, LACC1, METTL1, AP1S1, PLK1, AAK1, TMEM74B, SLC16A1, VEGFC, PAQR4, REEP3, GRAP, NAGPA, DUSP18, SPTLC2, P2RY6, SLC23A2, RFX7, PLB1, RAD54L, UCP2, ABHD12, COL10A1, SLC44A1, CENPA, SETD9, PGGHG, HORMAD1, SLC2A5, TGFB1, CTSL, KLHDC8B, STAB2, SGO1, PTPN22, PLTP, DMAP1, BRCA1, MCOLN2, PLAU, DGKZ, GRINA, AP1G1, RFESD, GPR65, ABI1, TMEM65, SHC3, SPRED1, RNF2, MS4A7, PFKFB2, SLC25A40, LAG3, AJAP1, DNAJC28, PSMB8, ARRB2, FBN2, FMO3, KIF19, ST3GAL5, CCDC167, TLE3, JAML, EFNB1, AQP3, CCL13, TMEM163, MAP3K11, SNX13, SGTB, WDR91, SFXN2, STAP2, TBXAS1, SP6, ACSF2, RASSF5, FASTKD1, ARSB, GCHFR, DRAM1, AZU1, ARHGAP45, NECTIN4, NAPG, HERC5, CELSR1, FANCB, UQCC2, SAP30L, KIF20A, TMEM123, TSPAN4, VEGFA, GUSB, FAM199X, PAK1, HCK, VAV3, RAB20, CRYBG1, SLFN12, MTHFS, CD209, ACSL1, TXNIP, PIK3CB, FSCN1, NLRP3, GLIPR2, TM4SF19, CCL26, CD83, KIAA0513, ACAP1, TIMELESS, IKZF3, KLF17, CD59, ARRDC4, FAM3B, ASIC1, GNPDA1, SPINT2, HAS1, PIPOX, PIGF, TMEM255A, NEK6, SCIMP, LPAR6, DTNB, TRAF3IP3, FGR, LRFN1, SCD, PLIN2, ATP6V1C1, DUSP6, CCBE1, LAMC2, CFD, C18orf54, PLCG2, TCP11L1, MGAT4A, PIK3AP1, NPM3, TPCN2, PKD2L1, CDK16, ABRACL, BLVRB, LY96, HMGA2, ABCB1, TMEM44, C1orf53, CD74, PGPEP1, CXCR4, AKR1B1, ABTB3, IKBKE, FAM20A, ASPM, TMEM182, RBP1, HAUS2, IL32, LAGE3, LMTK1, HRK, SERPINB1, PLEKHO2, SHTN1, CDCA2, PSME4, DRC11, IMPDH1, HFE, ATRN, PRKCA, UBL5, TNNI2, RUFY4, PRR5, TSPAN5, TMEM87B, QPRT, ARHGAP27, TLR2, DDX28, SFN, LRRC25, ABL2, CCDC15, PTGR2, BID, CEP152, AMZ1, GGA2, NLRP1, ATG7, MAPK1, MAPKAP1, CYTH1, URB2, KRT31, OIP5, ITGAM, MKI67, ERAP2, TDRKH, BAIAP2L1, CCNB2, STYXL1, SDSL, SPATA9, SLC8B1, PTPN7, EYA2, P2RY2, FAM24B, LY86, PAG1, APOBEC3H, INPP5D, SIGLEC9, CASP5, SDC3, TACC3, PLEK, GINS4, ITGB7, STIL, CTSV, PAQR8, IMPA2, PLA2G15, ZDHHC20, CDC42SE1, TDP1, PREX1, LILRB2, POFUT4, FGD6, CALML4, CLEC11A, STAC3, RUNX3, IRAG2, SLF2, NMB, GPSM3, DCTN5, PTAFR, CCNYL1, HSD17B14, GAA, STEAP3, ICAM1, SCN1B, PRR11, CD53, AHCYL2, AGPS, LMAN1, P2RY8, BCL3, BCL2L13, HLA-DQB2, RNPEP, CD48, COA7, MED25, LRR1, CENPF, ITPR2, CHMP1B, ADORA3, ITGB3BP, DAPK1, DNPH1, CYB5R4, PASK, SPNS3, GSDMA, C1QB, CDCA7, FAM107B, VWA5A, IDH1, IKBIP, CDH3, TMEM144, PTK2B, CD163, F11R, CYP19A1, SLC36A1, HYAL3, ANKRD1, BRCA2, MAP7, SLC25A35, OAS2, FJX1, ZNF223, HOMER2, TTYH3, CYGB, TREM2, PSD3, RHEBL1, SLC38A10, TBC1D2, SECTM1, FLT1, TBX1, KLF16, CDH23, YPEL4, HYCC1, USP31, RUBCNL, CUX2, TDRD3, PTTG1, FGD3, MYL5, SRD5A3, GALNT12, PDCD1LG2, BBS7, TOR4A, C3orf38, NEB, TNN, MFSD1, ECT2, EIF4EBP1, ZNF710, AMFR, PAPSS2, CCSAP, NECAP2, BAZ1A, TMEM53, ZC3HAV1, ARFGEF3, VAV1, WIF1, CD37, SPATA13, NR6A1, ABCC4, GAL3ST4, LRRC8E, PPARG, COMMD9, RAD18, KIF4A, MALL, TPX2, MSH5, SP110, LRRC39, FABP4, BET1, PYCARD, FMO5, DOK3, PLXNA1, NOL4L, ANGPTL4, RNF13, TMEM26, ATP13A2, RPS26, FOXM1, LEP, CFAP61, UCHL5, FAM110A, TMEM138, CSTA, ZNF429, ST6GALNAC2, ADORA2B, HMGCR, PTPN18, SNCA, MYB, PGK1, PDE3B, ARAP2, ORC6, NOXA1, FURIN, SLC7A8, IFI35, XAF1, SPRING1, THEMIS2, LILRA4, ANKRD44, ECHDC1, UBXN8, MS4A4A, SIGIRR, SBNO2, TNFRSF10B, POLR2J, CD180, SLC25A19, SLAMF9, STK17B, DKK1, SLC2A1, HLA-DOA, RBM47, RPGR, IRF7, SEC14L1, NPL, RIPK2, CCDC88B, SLC39A10, IGF2BP3, NETO2, WDR54, TBC1D12, PSRC1, MMP1, FHAD1, MAF, FERMT3, SETD4, NLRC5, ULBP1, GLMP, EXOC6, SUV39H2, CCL7, TOP2A, CNDP2, GIT2, STRN, HEG1, MCEMP1, PCSK6, NRG1, C3orf62, PRC1, PRG3, PMEL, RNF19B, KCNK13, ATP1B1, ACP2, PUDP, FTH1, SCARB1, PTPRE, CENPW, KCNQ1, PARVB, MASTL, SLC15A3, MERTK, APOBEC3C, APOM, CEP15, RHBDF2, CLDN23, PSAT1, TMEM37, LY6E, ZNF222, PTPRJ, CD38, MAP4K4, VSIG10L, CATSPER1, CAMK1D, LMO2, ARID3A, PARPBP, HPCAL1, KCNE3, FAM171A1, CHN2, E2F1, CDC20, SPI1, FLI1, UBE2T, MMP13, TMEM266, MCM2, IL10, THEM4, ARHGAP25, NUP210, SGK3, MB21D2, MAPK12, SELPLG, NHSL1, CHI3L1, POLQ, TNFRSF14, CRACDL, MTG1, CD40, IRAK1, UHMK1, RUNX1, FHIT, RALA, MCM6, RHOG, TIMM10, RGS19, SLC35D4, FANCA, TSPAN33, FGD5, DNA2, POC1A, SLC68A1, LY6K, MGME1, C1orf74, PIH1D2, FZD5, CXCR6, NCKAP1L, PIK3IP1, ZNF225, CABP4, RNASEH2A, SLC18B1, TMBIM6, ABI3, MTRF1, HS2ST1, HTR7, SLC30A6, PLD3, HARBI1, ZNF516, ARL6IP6, ZNF165, SNU13, MAN1A1, MTFR2, SPHK2, TNFRSF1B, SLC39A8, LILRB1, NAGS, ALYREF, GPNMB, CCDC88A, SREBF1, ZNF257, CD36, KDM1B, XYLB, FRMD4B, ANP32A, ALDH3B1, SMYD2, PTX3, SEMA7A, KLK1, KCNJ14, GNAI3, SCAMP4, COXFA4L3, BNIP3, SPAG4, ENG, PCK2, NFAM1, KIAA1549L, PROCR, LRIG2, NIPA1, DYSF, TMC6, ZNF85, TRIB3, NLK, TRIM25, FGD2, LEF1, HVCN1, HSPBAP1, FANCD2, ALOX15B, CLHC1, PMFBP1, SP140, CLEC7A, ATG16L2, GRHL1, PPFIBP2, DOCK4, NUF2, LCP2, WNT5A, CTSB, LCORL, PALD1, ZNF587, ZKSCAN4, SLC7A7, GINS3, TIGAR, TRAPPC10, RHPN2, SCO2, MMP14, HK2, CD300LB, SDC1, LMNB1, BUB1, LARP4B, SERPINB9, NTM, LAP3, EN1, ARL4C, HPGDS, ACOT8, APAF1, PATL1, FANCI, ZNF185, FKBP15, ATF1, BZW1, SIGLEC10, MRPS16, MPZ, LRRC4C, ADAM12, AGAP3, ARHGAP19, APOBEC3F, NAA20, SLC19A1, IL1R1, HENMT1, NPC1, SLC43A2, HSD17B8, CATSPERE, FBXO15, CARD6, MCOLN3, INSL3, SLC25A22, MALT1, OAS1, RELB, MT1G, EXO1, MYBL2, SIGLEC1, AGTRAP, TNFRSF9, TIMP1, RTP4, CMKLR1, SLC60A2, EPS8L1, SLC35F6, BIRC7, CPVL, TMOD2, PRIM1, MYCL, TMEM140, TSHZ3, CARD8, HSPA6, TIGD2, FOLR2, DHX58, TAPBPL, TST, ZNF586, ATP6V1B2, ASAP1, VASH1, ABHD6, ENTPD7, CD2, SNTB1, BIN1, PLEKHS1, NRP2, DAB2, TLCD1, IL15, ZFYVE26, CUZD1, BMP4, PTPRC, CD300LF, TMTC2, PLEKHB2, CEP55, ULBP2, GNG2, MAT1A, LPCAT2, GRP, LPAR2, ZNF675, SDS, ANKRD9, SLC20A1, ZWILCH, GLA, CDC25A, ASPHD2, AP1B1, ZIC4, CDC45, MPZL2, CD6, SGK1, PI4K2A, NAT1, PLPP4, SH2D4A, GOPC, MCM4, BATF2, DCXR, TROAP, VSIG4, TMEM51, TTLL9, SLC6A12, RBP4, ANGPTL6, SPTBN5, IFI16, KIFC1, SLCO2B1, MBD4, MED18, WDHD1, MCFD2, FMNL2, HIVEP3, PANX1, GAL, CTSC, MCUB, ELAPOR1, GABPB1, TBCCD1, PROCA1, GALM, KCNE5, GAB3, AFG1L, ERP29, A1BG, AGAP2, CCL23, CDK1, KRT79, RNF135, RIT1, COL6A3, BOK, C4orf33, DNAAF11, PPP3R1, NEBL, MYD88, ALOX5AP, SULT1C2, DDX60, ZNF215, RELT, PAPLN, CLCN3, SOAT1, PRSS36, TMEM176B, ACAP2, ZNF846, RXRA, ME1, ARSG, TNFRSF10A, BMF, APOE, HPSE, CDK5R1, OSTF1, ARL8B, CCDC127, CCDC125, PTPRO, BATF, NFATC2, CHI3L2, F12, LRRK1, TIMP2, FMNL1, CD28, VNN1, TFAP2C, PARP11, FUCA1, ICOSLG, IFI44, HEXA, CMTM6, TLR4, LHFPL2, FUT4, EEF2KMT, SLC39A4, DSE, APBA2, ZNF57, GNGT2, ABCC5, HSD3B7, NOPCHAP1, SPATA7, RGCC, CLEC4A, IGF2BP2, ZNF217, NINJ1, HOXB6, ATXN7L1, PRKAR2A, STX1A, ADRB1, PNPLA3, LAIR1, NXF3, ACSL5, BUB1B, TMEM176A, GCSAM, PLA2G4A, MICALL1, ASF1B, PGAP6, CD68, APOL1, C17orf58, PRIM2, SLC22A1, LSR, CDT1, TPST2, CEP170, SETDB2, LRRC3, KNTC1, NSF, NIN, CD4, H1-5, UTS2, CXorf65, ADCY7, IVNS1ABP, JPT1, DEFB1, TRAF3, TYROBP, SLC35E3, IBSP, APH1A, APBB1IP, GMNN, PRPS1, RIOK3, KIF15, ORAI1, SACK1H, CD14, IFIT1, GGH, PLBD1, NFATC1, CINP, CYRIA, HOXD1, ME2, EZH2, FCHO1, RUNDC3B, RNASEH2B, TRIM63, METTL27, SGO2, STYX, CYP27B1, HDDC3, CA12, FBLL1, PTCHD4, EPHB2, DPP3, DERA, BMP6, FKBP1B, CLMN, GCLM, TFAM, MMP7, UNC13D, GPAT3, MR1, OLR1, DOK2, SYTL3, PKP3, DEPDC7, ARRB1, VMP1, DNAAF2, RNF175, LXN, RBPJ, C16orf54, PLAUR, CYBA, PNPLA7, L1TD1, ARHGAP9, PI4K2B, CAT, C19orf33, PIF1, TXK, CCDC71, FEN1, TNFSF14, PAX8, S100B, HK3, AP2S1, ASXL2, HOXB5, RAB32, POMC, BST2, OSGIN1, ADAP2, UGCG, RSPO4, SMAP2, SOCS6, ZNF671, TLR7, ZNF100, ZDHHC13, EPB41L3, CSTB, CCNJ, TBC1D7, TANC2, ATP6AP2, AMPD3, WDR62, OTULINL, CAPN15, IGFBP1, ARHGAP18, ATP5MF, ARHGAP4, RNF125, PSME2, PTRHD1, ZNF41, STEAP1, POLD1, OR2C1, FDFT1, PTPRB, SHISAL1, TWF1, ANXA3, TBCEL, AQP9, PAFAH1B3, DOK1, RASAL3, TASL, TCN2, DIP2B, TSLIG3C, TRIM14, HMGA1, PCSK1N, TFEC, BAG1, UBASH3B, FPR3, FAABTP, TRIP13, UCK2, HEXB, CHRNA6, SERINC5, C11orf71, RAG1, FAM234B, CDK5, VEPH1, LIMK1, MDM2, ZFP69B, ECE2, MPIG6B, CARD16, LRRC36, CDC6, ASAH1, ABCB4, FLNB, GTSF1, PARVG, UBA6, DMXL2, RAB11FIP1, TTC39C, NLRP12, PRKACB, PAGR1, TMEM119, EML4, YRDC, RPP40, H3C3, ITGAX, OR52E8, IKZF1, CYB561, TDO2, IRF5, HCST, GPR137B, CHIT1, G6PD, SGCG, TBC1D31, FANCG, BMAL1, GHRL, SRMS, BCL2A1, AP1G2, CEPT1, POLR1H, ECM1, RDH10, VPS36, SLAMF7, CORO2A, ANXA2, RALB, MBOAT1, METTL6, ADAM17, SLC38A12, SLC25A15, ADPGK, DFFA, TMEM158, CYRIB, CCDC18, NEK10, CA13, MAPK13, CLPB, FARP1, SIGLEC8, NUMB, VASP, DESI1, DTX3L, SAMD9L, SLC6A6, CABLES1, SAPCD2, SIGLEC15, AEN, ADGRE2, CA2, CYP26A1, TLR5, PLEKHG4, BIN2, FAM222A, BMP8A, MYO1G, SH2B3, ST3GAL1, MANEAL, STARD3, CD300A, TOMM22, BACH1, CEACAM4, TREM1, PGGT1B, PWWP2B, RHPN1, CD55, OASL, PRTN3, LCP1, IL21R, HAPLN1, PAFAH2, SLC24A4, TRPM2, SARDH, NEURL1, OSCAR, HERC6, ARHGEF19, DNASE2, FAM90A1, VPS33A, RACGAP1, BTK, CMPK2, ERMP1, IFIT2, GPR68, PTTG2, CCNE1, TMCC3, ZNF683, HTR2B, RETN, MX2, FRRS1, BTBD1, REEP4, HMMR, PPA2, ATF7IP2, ELMO1, ZNF530, CHKA, IQGAP2, CAPN3, CLDN14, MFNG, GRIN3A, CETP, ATP8B4, ACLY, DCLRE1B, CADM3, PBX4, RHOF, SP7, MMP19, MYO1F, EFNA4, EVI2A, PC, CSNK1G1, VMO1, PLAG1, RPS6KA1, CCNB1, ZNF701, TMED5, CSF1R, LAT2, POP7, IFIH1, CYTIP, NIPAL4, FAM174B, ADTRP, RNMT, RNFT2, TIMD4, SLC4A8, PLSCR1, ICA1, NUSAP1, MCTP1, MFSD2A, ABHD3, VAC14, SMCO4, LPAR5, CD72, PDPN, PNKD, AGRP, NECTIN2, FSD1L, CENPH, HPS3, ADPRH, TNFRSF11A, DHRSX, GRK6, OPLAH, GOLIM4, SLC16A10, IFI27, VENTX, ATP2B1, LGALS8, HHAT, SLC10A7, CMTM7, CENPM, SHROOM2, C5AR2, FMNL3, DUSP4, S100A5, CD164, RASGRP3, ATPAF2, DNMT1, PLXND1, PBK, TLR6, TNFRSF21, CORO7, PLCB2, SFMBT2, GPR107, SIGLEC12, KREMEN1, SEMA4A, IFNAR1, LIPA, CHGA, RUNX2, FBP1, TNFRSF8, FOXF1, NMI, FXYD5, COTL1, RASGRP4, IL13RA2, APOC1, TDRD6, CD200R1, AVIL, APOBEC3B, PFKFB3, KLHDC7B, FAM89A, RNF32, ARHGAP15, SYK, GAP43, ABCG1, GRK3, MPP1, NRAS, LACTB2, P3H2, MFSD12, JPH4, HLA-DPB1, GALNS, NDP, LGALS2, PRKX, ELF4, AIF1, NEU1, RINL, DPP6, PDXK, DEF6, SFT2D1, ANPEP, HELB, KLHL6, QPCT, SERPINA1, SIPA1, PARP9, EAF2, SDCBP, MACC1, CEBPA, EPHA2, CHAC2, ELK4, CDCP1, BLK, WAS, TNNT1, NRROS, CCDC93, SCIN, TEP1, SNX24, PCNX2, TRAF4, KYNU, CORO1A, COPA, PARP15, GPC2, TNFSF4, STARD5, KNSTRN, FES, FMN1, RIN1, RMI2, SLC9A7, ERI2, SLF1, PUS10, BATF3, PDE7A, LY6G5C, IFI30, E2F7, NPC2, GRAMD1B, LUM, MOCOS, MYO5A, MAFB, GEN1, CDCA5, VHL, SAT1, IL4I1, SRGAP2, SLC67A1, CIITA, RTN2, PLCXD1, VAMP8, SUSD6, UPP1, MPO, CEP128, CADM1, PARP12, RAB29, PTER, P2RX7, CD80, IFIT3, WDFY4, NEFH, TUSC3, ST14, SLC7A5, PRAM1, SLC38A6, RAB5IF, APH1B, ABHD2, HMGB3, CYP2S1, GCLC, NCAM1, MILR1, DENND4C, NAGA, TTF2, FBXO5, RENBP, RCSD1, ACSM5, RASGEF1B, SINHCAF, NAGK, KCNJ2, LGMN, SLPI, DISC1, MLPH, IFI44L, OAS3, CSF2RA, FDCSP, ENPP2, RCAN3, DPP7, ALDH1A3, CRTAM, ZNF484, NCKAP5, LAPTM5, GNB1, RNF144B, GPSM2, LILRB5, MLC1, LPL, PRSS3, MGST1, COQ2, ZNF385A, ERMAP, ALOX5, RSPH9, CTNS, CDC7, BLNK, ESM1, HAVCR2, ATAD5, SLC4A11, TSPAN13, DIRAS1, NUDT1, MFSD6, TMEM121B, SH3TC1, CCR1, TPRG1, HTATIP2, TXLNB, TUBA1A, TMEM86A, ATP1B3, TM6SF1, SAMSN1, AP1S2, SSBP4, SLFN5, GAPT, CCR6, ADAMDEC1, TK1, UBTD1, PEX11G, CDKN3, MYLK2, MYBPH, NDE1, MICB, PIK3CG, DIP2A, HLA-DRA, BAIAP2, CLEC12A, ITGB2, ARHGAP26, TNFSF11, GLRX, MAD2L1, PDE6B, RPGRIP1, GPR162, CYTH4, STXBP2, GATM, KNL1, BST1, CYP1B1, PLA1A, ZMYND15, STK32C, GCNT1, DHX32, DYNLT5, SIGLEC5, MMP12, AMDHD2, STMN1, HKDC1, SLC25A51, AMDHD1, STAB1, MS4A14, ACOT13, MREG, CIRSR, ABCC3, CAPNS2, HLA-DOB, VCAM1, SIT1, ERMN, DPEP3, LAT, GRIN2D, KCNK6, SLC27A1, HS3ST2, FCGBP, PIK3R5, TFCP2L1, CELSR3, SRPX2, IGF2R, PFKFB4, RPP25, TNF, TMC8, CTSS, APOC4, ZBTB46, HOPX, CTSD, DENND3, CD84, C1GALT1, MARCO, STARD8, SLAMF8, COLGALT1, IL2RG, TMT1B, MVP, CLN8, SCAMP5, MED23, ATP6V0B, NRCAM, CLCN5, TMEM171, NLRP2, DSC2, SRGN, DIAPH3, TRPV4, ASRGL1, CALHM2, DOCK2, LMNTD2, RILP, CHRM4, PLEK2, HNMT, SLC8A1, ADGRE1, PPARGC1B, RRP12, ASGR1, PTGER2, ZSWIM7, GRM1, ZNF749, PVALB, AGFG1, C1orf162, RPH3AL, GINS2, PMAIP1, ZBP1, ERO1A, ST3GAL6, ARHGAP30, KIF11, EDEM2, NDRG4, SPP1, GAN, STX11, CD58, CALR, CEMIP, IQGAP3, KIRREL2, KIF3C, RUFY1, CCDC170, KCNAB2, TMEM107, ALG6, CAPG, ZG16B, EBI3, ADAMTS14, SLC22A16, RASSF7, BMP7, RMI1, P4HA1, LILRB4, LHX2, APRT, MBP, UBXN11, SCG3, TP53I3, ZFYVE28, EEPD1, TDRD9, INA, TIPE2, OGFRL1, FUOM, RAB7B, ST8SIA4, F2RL1, PLXNC1, GLB1, METTL21A, CCL8, ZNF124, ATP6V1F, PRG2, LYN, GPATCH2L, PGD, CXCL5, CDCA8, TRPV2, BMX, STX4, RRAGD, CGAS, RALGDS, SPOCD1, CENPP, GAS7, TMCC1, CSTF2T, CENPN, PCED1B, RIMKLA, PACC1, FANCC, APOC2, C12orf76, ADAM8, APLN, RGS12, SLC25A20, RNASET2, RAB33A, PADI2, GRN, MEGF10, RNPEPL1, LRRC8B, WDR76, GPBAR1, SLC2A6, PLD4, TRIM65, ERO1B, SLC17A5, RNASE6, ZNF585A, HLA-DRB1, SHKBP1, GALNT14, RAD54B, CD52, HTR1F, IL18, SKIL, TPK1, NCEH1, SH3KBP1, GPR132, RYR1, CHD7, OCIAD2, ADM2, FOXQ1, ARL11, NAT14, EDN1, NCAPG2, DDHD1, YDJC, PAQR6, MBNL3, SPC25, SPN, SLC45A4, CHEK1, CLN6, DARS2, GALC, TMEM255B, NLRC4, NINJ2, ARHGEF5, OPN4, HSBP1L1, MIMS1, ISG15, HAUS3, DNAAF19, EEIG2, IL15RA, SCN3B, SLC38A7, ETNK1, POLE2, DOCK8, IL16, CCNE2, ADRB2, CCL20, SLC38A5, WHRN, SLCO3A1, SNX5, LGI2, ZNF552, ABCA1, SELP, ARHGDIB, CLIC2, FCER1G, DTX1, ZNF93, HPGD, SMARCA4, AP5S1, CCDC43, MPHOSPH9, CSK, NR1H3, WARS1, ZNF141, RAB5C, MLKL, TMEM106A, ADAM28, E2F2, NOD2, CCL18, MELK, SLC16A5, LACTB, RASSF4, GLB1L, RPS6KA2, LAMP3, DNASE2B, SMIM3, AOAH, SHCBP1, MMP9, IL17RA, SYNGR2, SPAG5, FYB1, KMO, GNA12, SH2D4B, MX1, CENPU, MRTO4, ACOT4, GNA15, VMA12, ALG14, IFNGR1, MIS18BP1, RNFT1, OPA3, RPN1, CACNG6, P2RY12, HES6, AGPAT5, NEDD4L, LRRC15, GBP3, KIF21B, MMD, ESPL1, TMPPE, TSPAN14, PYGL, LONRF3, DHRS9, F8, EPSTI1, BCAT1, DAPP1, CACNA2D4, DLGAP5, MPZL3, TLR1, FGF11, MT1F, GLCE, OXNAD1, LRRC8D, RAB38, HESX1, NANP, ELANE, B3GNT5, GALNT6, SLC46A3, PITPNC1, ELOVL6, H3C2, KCNQ3, STPG1, SHMT1, OAZ3, GDNF, LRRC55, PSMB5, MATK, DPP4, KIF14, PSD4, TFRC, TNFSF8, TPMT, PTGR1, SYNGR3, GIMAP2, PPIA, IFNLR1, CCNA2, SH3BP1, SELENOP, SLC52A2, ZNF589, HCCS, NFE2L3, ZMYND12, RBFOX3, ITGAD, C1QTNF4, MYRF, WWC1, CD33, SPHK1, CARNMT1, PPM1L, POLE4, DDI2, STC2, REL, KIAA1217, STK10, SNX8, TKT, GM2A, H1-3, ZNF697, C2, TRAPPC5, CARD9, ARHGEF3, ZIK1, SLFN13, NANS, RNASE3, CXorf38, ANLN, SLC2A9, QRSL1, MICAL2, TARBP1, ARAP1, CCR5, C5AR1, RPL22L1, MRO, EMP3, GSDME, RNF166, RAP2A, GMFB, HHIP, EGFL6, HLA-DQA2, PTPN6, PPP6R1, LILRB3, CD300C, GBGT1, FCGRT, SPINT1, TRABD2A, ATG4C, DHDH, HLA-DMB, DENND2D, SKA3, CNTRL, IL1RAP, TMEM229B, TP53RK, FAM216B, TMEM209, CIT, JAKMIP2, AASDHPPT, BHLHE41, CAMP, LTB4R, NMNAT2, TNFSF13B, SLC11A1, SLC31A2, SOWAHD, SLC12A8, MRPL21, PSTPIP2, NCF2, SRPRB, ABLIM3, GNMT, RHBDL2, GDF15, ACSF3, SNX10, ZNF101, OSBPL3, IFI27L2, MXRA5, PIK3CD, ITGB8, DCSTAMP, CLCN7, BMP2K, RRM2, NUPR1, ADD2, P2RX5, LETM1, TSPAN15, NBEAL2, SLC47A1, SH3BGRL3, UNC5A, CXCL9, BLVRA, CR1, FFAR4, TPM3, POLR3G, NCOA2, ASCL2, SCAMP2, CASP3, IL10RA, CRYBB1, CPD, ALDH1A1, IRAK2, DTL, IFI6, GPR84, CBLN3, NRIP3, TRPM7, RAB27A, ZNF557, LILRA5, NXT2, IGFLR1, RAC2, C1QC, SLC43A3, NME8, TRAK1, CD22, COL23A1, NDUFB3, IPMK, LILRA1, VPS18, LAMP2, IRAK3, FUT8, HHEX, GPRIN1, CD276, DERL1, ZWINT, MTF2, DNAAF4, CLEC5A, SIPA1L2, GPR160, DGKH, GOLGA7B, IL23A, PRKCD, DUSP10, LSP1, AURKA, CHST7, PLGRKT, FAH, FCN3, ABCB5, FGD4, RTN4R, FHOD1, CHST13, LRRC8C, POU2F2, NDC80, NEURL2, RNF149, LILRA2, SLC26A11, CDCA4, HTRA4
Column: DataSheet2.XLSX-2C_All_turqoise_module_genes-Unnamed_0
Caption: Click here for additional data file

Paper: PMC8936951 (part 1 of 2)
